Gene lists read by software from the paper's tables and supplementary files (Rummagene). Names were converted to human gene symbols, whatever the organism studied; row order is not kept.

Genes (947): OSMR, JHY, CLEC4D, KCND2, SLFN13, JPH1, NPTX2, RGS11, PDX1, NTS, CCL21, NALF1, KLHL29, ANO3, TRPV6, ANKRD33, PCDH9, CCL2, IGSF11, SEMA3E, TNR, MMP7, LRP1B, TMEM130, F3, ANKRD22, CCN4, ID4, ABCG4, TUSC3, GPRC5B, C2CD4A, GPC4, PLCXD3, LRRC7, PRR27, ADAM12, NOG, ZNF503, GAL3ST4, SLAMF9, PKP1, TBX3, PTPRS, LGI3, ARHGEF28, LTK, SLC6A2, CCDC8, RHBDL3, MGAM, MAPK10, STMN2, ANXA13, CRISPLD1, MACC1, C1QTNF3, ALDH1A3, GEM, SLC12A1, PDZRN3, EDA, KCNN2, PCDH7, RASSF9, KCNK15, STAT4, KCNK3, NKAIN2, MARCO, CD207, NEBL, MKX, ZNF683, TMEM200C, VNN2, DES, TIMD4, CDH11, FREM1, CXCL5, SOX8, TOX, LPAR3, EBF4, TMC5, TFPI2, MUCL3, HSPB7, SGIP1, HS3ST4, DIO2, TNIK, HTRA3, ANK1, GLRB, SPOCK3, BGN, GSPT2, FPR1, HMSD, IL12B, WNT9A, GALNT12, NTRK2, RBM24, TECTB, LRRN3, ARHGEF4, FCGR2B, AMOTL1, SMPDL3B, FBLN2, FAM169A, AMHR2, ZNF365, BNC1, BMP5, IL17D, ITGA11, SVEP1, ICAM5, GPC5, TRIM40, RASL11B, FAM167A, SLC22A11, COL19A1, COXFA4L3, GADL1, SLC4A3, ASPG, SGCA, DLGAP2, NKD1, MCUB, SOX6, BHLHE22, C1QTNF2, SLCO1B3, ALKAL2, LIF, CLIC6, KRT5, CCDC74A, ADGRB2, GP2, ANKRD1, CST6, CPAMD8, ATP13A4, NXNL2, SP5, GLIS1, BPIFB1, PDPN, B4GALNT2, ADCY5, PDZD4, ABCC4, TAFA5, CAPN13, AQP6, EMB, ELOVL7, L1CAM, CFTR, CRISPLD2, RNF43, DUOXA2, CAV2, GJB4, GALNT5, GJB5, SRARP, AMIGO2, RASL10B, PWWP3B, MMP23B, ESRP1, PTPRQ, UNC5C, ABHD1, SCAND3, COMP, KLF5, NLRP2, ITGBL1, GRM5, MYOZ1, TRIM58, TRPC3, ANXA8, LRRN4CL, CDC42BPG, SFTA2, MUC13, CRIPTO, EYA1, RASEF, PNMA2, RHOV, DPEP1, ATP2A3, RNF175, CFAP52, CXCL3, VNN1, MAGEL2, SLC13A3, SLC5A1, LUM, RSPO3, SNTG1, NELL2, VCAN, TCF7, COL6A2, HAMP, ZG16B, COL1A2, CDC20B, SCARA5, LGALS9C, ARSF, C6orf141, CCNO, LRRC55, MMP17, CPEB1, MSC, IL13RA2, PTGDS, FOXP2, TRIM61, RAB3C, THBS2, SLC6A19, PTGIS, GALNTL6, HAS1, FIBIN, FMOD, KCNK13, CCDC80, RGSL1, B3GALT2, ITLN1, GULP1, PVALB, COL1A1, MYEOV, WDR17, HIVEP3, WNT10B, LUZP2, FMO1, TC2N, USP43, CREB3L1, VTCN1, ALKAL1, TMEM45A, TACSTD2, KCNC2, GLI2, PCP4, CNTN3, ZPLD1, CPZ, ACSL6, NBPF15, TRPV4, SFRP5, SCEL, CATSPERB, SEMA3C, SGPP2, CLEC5A, DUSP26, FLT3, GALNT13, CLDN2, SNCA, PDE1A, SYN1, BDKRB2, FAM181B, SLC14A2, TENM2, C9orf152, SOD3, PODN, TNFAIP6, CCL22, AK5, LMTK3, SLIT2, ANOS1, PYGO1, WDR86, FAP, TRPA1, SLC34A2, NUDT10, SLC16A11, HAS2, CCL19, C4orf17, FBN1, KNDC1, DCLK1, NXF3, PRICKLE1, MYBPC2, GABBR1, CNGB1, PRSS3, PRELP, GSDMA, KRT86, NRG3, ALDH1A2, TMEM121, CCL11, TBX18, OLAH, CYS1, TJP3, C1QTNF1, HGF, CRTAC1, NCAM1, SYT13, PRDM8, FHOD3, BASP1, POU4F1, MYO3A, SMR3A, SULF1, GRM8, ANXA8L1, KCNS1, EGF, CD1E, CA4, MAB21L2, VWA3B, FOXC2, FZD10, DIO3, SFRP2, PTGS2, EFS, FA2H, ERC2, GALNT17, DCN, CCDC170, DSEL, LSAMP, CDH19, SPIB, PF4, DACT1, GGT6, PHYHIPL, FBXO40, TAFA4, PACRG, SLAIN1, DOK6, RSPO1, GGT5, GPRIN2, LGR5, BRINP3, GLUL, SACK1B, WNT1, GPR84, ACTC1, PCDHA11, CEACAM3, ANO5, LYPD6B, NCALD, ZNF648, COL28A1, TMPRSS4, ATP2C2, PAMR1, IL5RA, PLD4, TRHDE, WNT4, SLC17A8, SRPX2, TCAF2, SLC13A2, ADAMTSL2, COL10A1, NOTUM, CXCL13, SACK1F, POSTN, BTC, PRR16, SUSD4, SYNGR3, ROR2, RNF150, SLC5A5, ILDR1, PCDHA13, SSTR1, ECM1, PDZRN4, SUSD5, GRIK2, NTM, CXCL6, MTUS2, NLRP12, ISLR2, UMODL1, GPR68, FPR2, MUC12, PI16, RPS6KA6, DPP10, CHL1, CDH22, STRA6, SLITRK6, NTSR1, PRSS8, CPLX2, PCDHAC1, ADRA2A, TMEM163, MMP16, FCRL2, CXCL8, ANO4, RYR2, LCNL1, SPINT1, GJB3, GPRC5A, FAIM2, P2RY12, MSLN, RHBG, RGS4, MRC2, KLK10, COL11A1, NPBWR1, SORCS2, SH3GL3, GRID1, CNTN1, COL3A1, AMACR, SAMD12, TLX1, SPEG, ZNF469, SLC39A2, APBB1IP, HEPH, RASAL1, ACP3, LAMA3, SRPX, SMCO2, B3GALT5, HHIP, FLRT2, COL16A1, ARSJ, ENPP5, PRKAR2B, AXIN2, SLC1A7, SLC22A12, LRRC43, SPON1, PLA2G4A, HPGD, NKD2, EYA2, WNT2, HLF, PRSS12, MYH13, LAMC2, KCNN1, CBLN4, PTGFR, CXCR1, PTGIR, TMEM200A, LPAR1, BEGAIN, FXYD3, ACTBL2, ARMH4, NPY5R, SLC22A17, WFDC2, C2CD4B, GDF6, SRGAP1, SACK1E, PLPPR1, ACHE, TFAP2C, MMP2, MYL3, PDLIM4, RCVRN, MMP28, PLPP4, ANK3, FOXL1, KRT81, ANKFN1, KCNIP1, PHACTR3, ASPSCR1, BEND6, SLCO1B3-SLCO1B7, RSPO2, SYT1, MEGF10, PAPLN, RET, BMPR1B, MUC6, SACK1A, TBX1, GATA3, CST2, CAMK1G, COL14A1, FAM9B, OLFM1, EPHA3, ADAM23, MEOX1, AMZ1, SSC5D, ITGB8, ADAMTS15, VEGFD, ADAMDEC1, FREM2, SPSB4, ASPN, SPNS3, MFAP5, CRACD, SPTSSB, SMPX, ISLR, GPR141, GYPE, MEDAG, CFAP46, FCGR2C, MXRA5, ZNRF3, SLC22A15, ADAM28, CHRDL1, ZNF311, RXRG, FGF23, IGSF9, IP6K3, TSPAN2, NEXN, MCTP2, AGR2, PCBP3, JCHAIN, CSMD3, CPXM2, ECEL1, EGR3, CCBE1, IGFN1, SLCO4C1, LAMP5, PRKG2, KCNS2, DACT3, GLB1L2, CNTN4, CABCOCO1, VGLL3, MOXD1, CYP2E1, NRK, THEMIS, SLC28A3, TENM4, GALNT9, ALOX5, CDH15, ACSM6, KCNS3, SLC6A7, FHIP1A, HHIPL2, RBM11, CDH17, GRHL2, MUC5B, ANTXR1, CSF3, CLEC11A, HAND2, MYH4, RASGEF1A, IL18, PTN, FAM9A, GALR3, CEACAM6, GLI3, CRISP3, FSTL1, GLP2R, NEGR1, KCNU1, BMAL2, EGR4, LY6E, GGTLC1, LDHAL6B, GGTLC2, PABPC5, TRIM9, GAS1, FCRLB, SLC30A3, TAGAP, GLDN, LAMA1, RNF186, TMEM154, FAM153A, SIGLEC14, TNFRSF13B, COL4A3, EGR2, TLR2, FCER1A, GLIS3, PCLO, HAVCR1, COL6A6, UNC13A, NCAM2, POU2F3, UPK1B, SLC16A9, MSX2, MAP9, GRPR, LIPH, RASSF6, TMEM119, CD1C, AFF2, WNT7B, DKK2, CERCAM, PRSS22, FEZF1, SERPINB8, ACTN2, TMEM72, GREB1, AQP4, MYH1, COCH, SCRG1, SLPI, SLC12A3, ADCY8, F2RL1, IQCH, HYDIN, SFRP1, C14orf132, CPXM1, CDH12, TMEM202, CCR2, GRM7, IL7R, FCRLA, PAPPA, ALDH3A1, TMEM132E, SPIRE1, HTR7, FOXE3, CLRN3, TEX15, S100Z, KLK4, HEPN1, MYH11, TBX4, ADAMTS2, EIF4E3, SUSD2, SHISA2, COL8A1, MLF1, AMPH, PKNOX2, SLC7A4, HPCAL4, AEBP1, LOXL1, LGI2, KRT6B, CSDC2, COL5A1, SCG2, NIPAL4, SYT3, TMEM132C, DKK4, OVOL2, PLA2R1, LAMA2, TMEM92, ATRNL1, SCD5, SAMD5, KLK11, GUCY1A1, ALOX15B, FABP2, ANXA3, WT1, PI3, FCGR3B, ICAM4, SPINT2, PKP3, FCRL5, COL17A1, SULT4A1, RCAN2, CRLF1, CHST8, CSN2, HEPACAM, IL21R, MGP, CDH3, MB, GAPT, LRRC52, FAM110C, ID1, COL24A1, ADTRP, BANF2, ST6GAL2, C1QTNF7, SLC52A1, ADIG, NTRK3, PF4V1, MFAP4, MCOLN3, CCR4, TNFRSF11B, GABRB3, CCN5, LRRC15, B3GAT1, WFDC1, PAK3, ADGRB3, RGS7BP, PGR, AMPD1, PAGE4, PNMA8A, CCNP, EPHB1, RAB25, CD300LB, FOXF1, GUCY2C, CD1B, CHST9, PTX3, CRP, RFLNA, ITGB6, SMIM24, HSPB2, MST1R, COL22A1, RIPPLY1, FGFR2, ITIH5, LYPD5, GHRHR, PPP1R3G, UCHL1, PTPRZ1, GLT8D2, WNT10A, VGLL1, GPRIN3, GPR55, CNTFR, EFEMP1, GFPT2, SLC7A14, PCDHA12, ADAMTS3, PRSS16, LYZL2, FNDC1, C3orf52, LTBP4, KCNK5, TIMP1, SLC5A12, KLRC1, PLAC8, CADM3, RNF182, CR2, BARX1, JPH2, SCD, AJAP1, ODAM, MYOM3, CHST4, VWDE, RALYL, C10orf90, GATA5, NCCRP1, SCN7A, SULF2, ULBP3, DUOX2, SLC24A3, EFNB3, MCOLN2, PTPN13, DUSP5, EREG, PCDHAC2, GPC3, CCL13, ADAMTS12, CCDC89, CXCL1, ARL14, SIGLEC8, REG3A, CXCR2, KCNQ5, TMEM156, KCNK2, LRRC4C, SPACA1, INSYN2B, TBX20, ERBB4, TRPM3, PLEKHA4, LRRN1, TCN1, VSIG1, PAEP, PMEPA1, RAB27B, ZNF804A, PDGFRA, SLC26A9, PELI2, TERB2, PLD1, ERICH5, BANK1, CYP1A1, HKDC1, ATP10B, CHRDL2, GTF2A1L, BNC2, MFAP2, TEDDM1, EMILIN1, MCF2L2, NPAS3, SAXO1, RORB, TMIGD2, KCNJ16, FAM3B, IL6, P3H3, CILP2, LEFTY1, IL2, KRT19, CD79A, CTAGE4, CXCL14, HCN4, RIMBP2, CNN1, GREM1, SLITRK4, GABRP, KRT7, COL8A2, PTCHD1, FAM43B, STYK1, PADI1, SHISAL1, FGF9, SOCS3, EPHA7, ABI3BP
Column: Table_1.xlsx-Table_S9-Unnamed_6
Caption: Click here for additional data file

Genes (374): LGR6, FUT5, BBOX1, LIX1, RTL9, SYNGR1, FCN2, CCL25, PTH2R, BMX, SHISA3, NOL4, MFSD2A, SLITRK3, LYZ, ALDH8A1, MAGEA1, CFHR3, UGT2A1, MYO1A, HSD3B2, PEG10, CCDC177, TMEM82, SLC1A1, DLX1, FOXN4, PLGLB2, CPS1, NLGN4X, PRAMEF2, RERGL, ESM1, CRHBP, FAM110C, USH1C, OGDHL, PLCH2, GLDC, GCH1, TTC36, CWH43, KCNE1, DLX3, ARPP21, BCL2L10, GIP, SULT2B1, KCNB1, HRG, GLYAT, GLYATL1, ANO1, IDO2, CYP2B6, SLC7A2, CD1D, CEACAM20, CHST9, STAB2, SYT9, ZG16, TMEM132D, APOL5, WIF1, ASIC1, HOXA3, SCN1A, PTGFR, FGF7, PDZRN4, GSTA2, LCN6, SPTBN2, SRARP, GCK, C6, PRAMEF11, TBX4, OGN, GPR37, ADRA2C, PRKAA2, FBLN5, GLT1D1, EPHA1, HAL, SLPI, CAMK2B, CLEC4M, AFP, NRG1, XDH, HTR1D, CST4, REG3A, RHOBTB1, CXCL2, SLC30A3, HOXD10, FAM163B, IGF1, MOGAT2, BCO2, C7, ORM1, APOA4, CYP2A6, GASK1A, TRPC5, ETNPPL, ANKRD35, GHR, GMCL2, DCAF4L2, ODAM, BMPER, ASPG, TRIM54, NTF3, SDSL, SELP, HABP2, HOXD9, GALP, CLTRN, PRAMEF10, CRYAA, UROC1, PRAMEF4, DYNC1I1, SDS, GJB6, ASIC2, TENM1, GPR17, USP2, FAT4, GUCA2B, KDM8, SLC2A9, CHRM2, ACKR1, GDA, OXT, TSLP, DPT, EDN2, SIM1, SLC22A7, FAM180A, PRODH, HGFAC, IGDCC3, SULT1A2, ACMSD, ARG1, ZSWIM5, NPBWR1, BAMBI, FATE1, MCCD1, TAT, CA2, RFX6, EVX1, PPP1R1A, UGT3A1, MEP1B, DLX6, SLC15A1, CYP11A1, TNFRSF19, CAPZA3, PRG2, LGR5, FMN2, RASGEF1B, RETREG1, COLEC10, VIPR1, MT1G, PZP, HOXA10, CCL19, CP, OMD, SYT7, DIRAS3, HPGD, FNDC5, TECRL, RDH16, TSPAN5, SLC28A1, ARSF, GCM1, ASXL3, IGFALS, FXYD1, PDZK1IP1, SAA1, CRP, FRMPD1, NNMT, NDST3, LYPD2, DPF3, UPP2, PGLYRP2, CLCN1, TEK, IRX5, NGFR, KCND3, COL2A1, FERMT1, KRT27, ADGRF1, CDA, F9, KCNJ4, SH3GL3, UGT2B7, ANGPTL1, NWD2, DEFB132, HAMP, FCN3, ESR1, TBX15, NCAM2, GPD1, BMP10, SLC46A3, HORMAD2, HSD17B13, PPARGC1A, TMC2, RBP2, ANXA10, ADH1C, SLCO2A1, FETUB, GNG4, DLG2, GYS2, NEK5, ASCL1, STEAP4, HAO2, IGF2BP1, ANO3, REG1A, FCAMR, TDO2, ADGRG2, AVPR1A, GBP7, ANGPTL6, COL7A1, APBA1, MT1E, ART4, SLC25A18, EPS8L3, BLK, GBA3, ADAMTS17, FBP1, IFI27, CNDP1, RGPD1, SLC22A1, FGGY, HSD3B1, INHBE, FABP1, CLEC1B, SAA2, GCGR, ADRA1A, MT1H, ENHO, CNGA1, CPA6, TRIM71, AQP4, LBP, ALPL, C9, DPPA4, CLEC4G, SLC22A10, SEC14L3, BCHE, TCEA2, ADCY1, GRAMD1C, FAM9B, GPR88, GLYATL3, GRK3, FGB, PIK3C2G, CYP26A1, SYT10, NR1I2, SAA4, ACADL, DHH, RASL10B, H2BC13, CYP4F22, WNT9B, FGL1, GDF2, C14orf180, GHRHR, PPEF1, PGC, APOF, PCK1, RTL4, PLA2G2A, HMGCLL1, MIP, LGALS4, MTUS2, THRSP, CYP2A7, CNNM1, DLX5, ATP2B2, EPHB2, MCC, CCL21, FMO2, SLC10A1, BIK, FAM3B, ABCC12, CYP2C8, SLC38A4, INSC, PIGR, ACKR5, CYP2C18, DLX2, PRG4, CYP2A13, UCN2, AKR1D1, MT1M, DQX1, CACNG4, VNN1, PRAMEF8, ARRDC4, DKK1, QRFPR, EVPLL, ADGRG7, CST1, ALDOB, CNTN3, GPM6A, KMO, GLS2, ALOX15, CTXN2, HP, MFAP3L, MYH4
Column: Table_1.xlsx-Table_S9-Unnamed_12
Caption: Click here for additional data file

Genes (33): PLK4, BUB1, TTK, TPX2, CENPA, CDC6, CDC45, BUB1B, KIF23, CDC20, UBE2C, ANLN, FBLIM1, KIF18A, PKMYT1, BIRC5, FOXD4, TACC3, ECT2, CDCA8, CDCA5, TOP2A, CCNB1, GINS1, NCAPH, PLK1, KIF11, RAD51, CHAF1B, AURKB, TUBB3, WDHD1, RUMY2
Column: Table_1.xlsx-Table_S11-Supplementary_Table_S11_Identification_of_potential_drug_targets_for_Cluster1
Caption: Click here for additional data file

Paper: PMC10017747 (part 2 of 2)
